Paper: PMC12833908 (part 1 of 4)
Gene lists read by software from the paper's tables and supplementary files (Rummagene). Names were converted to human gene symbols, whatever the organism studied; row order is not kept.

Column: media-9.xlsx-EN-braak_increase_early
Genes (250): ADD3 ADGRB3 ADGRV1 AFF1 AFF3 AGAP1 AMPH ANK2 ANKRD26 ANKS1B ANO5 ARHGAP32 ARHGEF12 ARID1B ARID5B ATP8A1 BAZ2B BBS9 BNIP3L CACNA1C CACNA2D3 CADM1 CADM2 CADPS CADPS2 CAMK2D CARMIL1 CBLN2 CCDC171 CCDC3 CCDC59 CCDC92 CCND3 CDC42BPA CDH10 CDH18 CDHR3 CDKL1 CENPC CEP126 CEP290 CERS6 CFAP161 CFAP299 CIT CLASP1 CLIP1 CLSTN2 CLU CLVS2 CNKSR2 CNTN1 CNTN3 CNTN5 CNTNAP2 CRPPA CSMD3 CXXC4 DAPK1 DCC DENND4A DNAH6 DNM3 DPP10 DPY19L1 DST DYM DYNC1I1 EDIL3 EFNA5 ENSA EPB41 EPHA7 FAM13A FER FGF14 FHIT FKBP5 FMN1 FOXP2 FRYL FSTL5 GAB1 GABRB1 GABRB2 GDAP1 GPC5 GRIP1 GRM7 HIBCH HMGCLL1 HS3ST2 HSPA12A HTR1E HTR1F IGF1R IMMP2L INPP4B INPP5A IQCJ-SCHIP1 JAK2 JAKMIP2 JPH4 KAZN KCNH7 KCNIP4 KCNJ3 KCNQ3 KHDRBS2 KHDRBS3 KIF13A KIZ LAMA2 LEPR LHFPL6 LRBA LRP1B LSAMP MACROD2 MAGI2 MAGI3 MAP7 MAPK10 MARCHF1 MBNL1 MCF2L2 MCTP1 MKLN1 MLLT3 MSI2 MT-ND3 MT-ND4 MTHFD2L MTUS2 MYRIP MYT1L N4BP2 NALF1 NAV3 NBEA NCOA1 NECAB1 NEGR1 NEK1 NELL2 NIPAL2 NLGN1 NR3C2 NRG1 NRG3 NRXN1 OLFM3 OPCML OXR1 PAG1 PAPOLA PARP8 PCLO PCNT PDE3B PDS5B PDZRN4 PELI2 PHF3 PIK3CA PKD1L1 PLCL1 PLCXD3 PLEKHA1 PLXDC2 POU6F2 PRICKLE2 PRKAR2B PRR16 PRUNE2 PTPN13 PTPRD PTPRK PTPRT RALYL RAPGEF2 RAPGEF5 RFX3 RHBDL3 RIT2 RORA RORB RPS6KA2 RPS6KA5 RPS6KC1 RSPO2 RYR2 SCAPER SEMA3A SESN1 SGSM1 SKIC3 SLC24A2 SLC35F1 SLC38A11 SLIT2 SNAP91 SNTG1 SNX31 SORCS1 SORT1 SOX5 SPAG16 SPARCL1 SPOCK1 SPOCK3 ST6GALNAC3 SYN3 SYNE1 SYNPR SYT1 TCF4 TFDP2 THRB TIAM2 TJP1 TLE4 TMEM232 TMTC1 TNKS TNRC6B TOX TRHDE TSHZ1 TSHZ2 TSPAN5 TTBK2 TTC39C UBE2E2 UBR5 UNC5D USP47 UTP23 VWC2L WIPF3 XRN1 ZBTB16 ZBTB20 ZEB1 ZNF451 ZNF638 ZNF675 ZNF706 ZNF782 ZNF91

Column: media-9.xlsx-EN-braak_decrease_early
Genes (247): ABCB1 ACTR2 ADGRB2 ANGPT2 ANKUB1 ARGLU1 ARHGAP15 ARIH2 ARPP19 ATP1B1 ATP2B1 ATP2B2 BASP1 BCL11A BCL2L14 BEX1 BEX2 BEX3 BEX4 BTD CA10 CABP1 CACNG3 CALM1 CALM3 CAMKK2 CAP2 CCDC191 CCK CCNI CD99L2 CDH11 CDH13 CDH9 CES4A CHKA CHST9 CIRBP CKB CLSTN3 COL24A1 CREG2 CRLF3 CTNNA1 CTNNA3 CYSTM1 DAB1 DGKZ DOK6 DRC2 DYNLL1 EFR3B ENC1 EPHA5 ETV5 EXT1 EYS FAM153A FAM227B FBXW7 FGF1 FILIP1L FTH1 GAP43 GLCE GLS GNAL GNPTAB GOLGA8A GOLGA8B GPC3 GPC6 GPSM2 GRIN2B HINT1 HMGN1 HOMER1 HOOK2 HRH2 IFNGR2 IGSF21 IL7 KCNH3 KCNIP3 KCNK1 KCNN2 KDM5D KIAA1217 KIAA1549L KLHL28 LMO4 LRFN2 LRPAP1 LRRC8B LRTM1 MAK MAL2 MAPK4 MGAT4C MGST1 MLIP MTCP1 NCALD NDST3 NECTIN3 NELL1 NLGN4Y NNAT NPTN NPTXR NREP NRGN NRN1 NUAK1 OLFM1 OTOGL P2RY14 P4HA3 PAK1 PARG PCDH11Y PDE10A PDE4B PDE5A PDGFD PDXDC1 PHACTR1 PHEX PHYHIPL PIK3CB PIK3R1 PLAG1 PPP2R3A PRICKLE1 PRKCA PRKD3 PRMT8 PRSS51 PTGR1 PTPRR PTPRS PTRH2 R3HDM2 RAB11A RAPH1 RARRES1 RASGRF2 RBM4B REDIC1 RFTN1 RFX4 RGS4 RGS7 RIMS1 RNF111 RNF213 RPA3 RPH3A RPL10 RPL11 RPL13 RPL13A RPL14 RPL24 RPL3 RPL32 RPL34 RPL37 RPL37A RPL38 RPL41 RPL7A RPL9 RPLP1 RPLP2 RPP38 RPS12 RPS14 RPS18 RPS21 RPS23 RPS24 RPS27 RPS27A RTN4 SCAI SCG5 SEC62 SELENOW SEMA5B SEPTIN7 SH3RF3 SHISA9 SLC12A5 SLC1A2 SLC22A24 SLC22A25 SLC22A8 SLC24A5 SLC35D4 SLC39A11 SLC60A2 SLC6A7 SLF1 SLIT3 SMAD3 SOBP SPDYE3 SPRED1 SPRED2 ST6GAL2 STAT1 STMN1 STRADB STUM SUB1 SUMF1 SV2B SVOP SYP SYT11 TARBP1 TASP1 TCHP THY1 TIMP3 TMEM132B TMEM178B TMEM59L TMLHE TMSB10 TOM1L1 TOMM20 TOMM7 TPM3 TRIM9 TTN UBE3A USP9Y UTY VAV3 VSNL1 WSB1 XKR4 XRRA1 XYLT1 ZNF804B

Column: media-9.xlsx-EN-braak_increase_late
Genes (249): ADAMTS2 ADGRB3 ADGRL3 AFF2 AFF3 AMPH ANK2 ANKH ARHGAP32 ARID1B ARPP21 ATOSA AUTS2 BBS9 BNIP3L BRINP3 CACNA1C CADM1 CADM2 CADPS CCDC178 CCDC3 CCND3 CDH10 CDH18 CDH2 CDH20 CDH8 CDHR3 CELF2 CELF4 CHGA CHRM2 CHSY3 CLIP2 CLSTN2 CLU CNKSR2 CNTN1 CNTN4 CNTN5 CNTNAP2 CRADD CSMD1 CSMD2 CXXC4 DACH1 DCC DLG1 DLG2 DMD DNAJC1 DPP10 DPY19L1 DPYD DST EDIL3 EFNA5 EFR3A EPHA7 FAM135B FAM13A FER FGF12 FGF14 FHIT FOXN3 FOXP2 FRAS1 FRMPD4 FSTL5 FUT9 GAB1 GABRB1 GABRB2 GDAP1 GPR174 GRIK2 GRIP1 GRM1 GRM3 GRM5 GRM7 GUCY1A2 HIVEP3 HP1BP3 HTR1E HTR1F IGF1R INPP4B IQCJ-SCHIP1 ITGB8 JAKMIP2 KANSL1 KCNC2 KCND2 KCNH5 KCNH7 KCNIP4 KCNJ3 KCNJ6 KCNQ3 KCNQ5 KCTD16 KHDRBS2 KIAA1958 KIF13A LHFPL6 LMO3 LRFN5 LRP1B LRRC4C LRRC7 LRRN3 LRRTM3 LSAMP MACROD2 MAGI2 MAML2 MAP2 MAPK10 MARCHF1 MCTP1 MDGA2 MED13L MEF2C MKLN1 MLLT3 MMP16 MOSMO MRTFB MSH4 MSRA MT-ATP6 MT-CO1 MT-CO2 MT-CO3 MT-CYB MT-ND1 MT-ND2 MT-ND3 MT-ND4 MTSS1 MTUS2 MYT1L NALF1 NAV3 NBEA NCAM2 NCOA1 NEGR1 NELL2 NKAIN2 NLGN1 NOVA1 NR3C1 NRG1 NRG3 NRXN1 NYAP2 OLFM3 OPCML PACS1 PCDH11X PCDH9 PCLO PDE1A PDS5B PDSS2 PDZRN4 PELI2 PFKP PIK3CA PLCB4 PLCH1 PLCXD3 PLXDC2 POU6F2 PPM1E PPP2R2B PPP3CA PRICKLE2 PRKAG2 PRKG1 PTPRD PTPRK PTPRT RABGAP1L RALYL RARB RBFOX3 RIMS2 RIT2 RNLS RORA RORB RUNX1T1 RYR2 RYR3 SAMD5 SATB2 SCN1A SCN3A SEM1 SESN1 SEZ6L SLC24A2 SLC35F1 SLC38A2 SLC8A1 SLCO3A1 SNTG1 SOX5 SPAG16 SPOCK1 SPOCK3 SSBP2 SSBP3 ST3GAL6 STAG1 STPG2 SYN1 SYT1 TAFA2 TBC1D5 TCF4 TENM1 TFDP2 THRB TJP1 TLE4 TMEFF2 TMTC2 TNIK TOX TRHDE TRPC4 TSHZ2 UBE2E2 UNC5C VWC2L WDR64 WWOX ZBTB16 ZEB1 ZEB2 ZMYND8 ZNF385B ZNF704

Column: media-9.xlsx-EN-braak_decrease_late
Genes (246): ABCB1 ACTR2 ADAM17 ADAM23 ADCY1 AEBP2 ANKRD28 ANKUB1 ARHGAP15 ARIH2 ARNT2 ARPP19 ASIC2 ATP1B3 ATR BABAM2 BCL2L14 BDH1 BEX3 C2CD5 C2orf72 CA10 CABP1 CACNG3 CALM3 CAMK2A CAP2 CCDC191 CD99L2 CDC14B CDH9 CFAP221 CFAP36 CHKA CHST9 CIRBP CIT COL26A1 CRACDL CREG2 CRLF3 CRYL1 CTNNA3 CUX2 DCLK2 DDX17 DDX24 DDX5 DGKB DIAPH2 DNAAF9 DNM1L DPH6 DYNC2I1 DYNC2LI1 EFR3B ELP2 EML6 ENC1 ENPP2 EPB41L2 ESYT2 ETV5 FAM153A FAM184B FAM81A FAR1 FBXL13 FBXW7 FILIP1L FNBP4 FNDC3A FRMD6 GALNT11 GALNTL6 GAP43 GARNL3 GAS7 GDA GLMN GNAL GOLGA8A GOLGA8B GOLT1B GPATCH2 GPC3 GPC6 GULP1 HGSNAT HNRNPDL HOMER1 HPCAL1 HS6ST3 ICA1 IFNGR2 IL7 IPO5 JAK1 KANSL1L KCNN2 KIAA1217 KIRREL3 KLHL28 LAMB1 LRPAP1 LRRC8B LRTM1 LUC7L LUC7L3 MAK MAPK4 MAX MCHR2 MGST1 MICU3 MLIP MPPED2 MTERF1 MTR MYO5C MYO6 NAALADL2 NAP1L1 NCALD NDFIP1 NDST3 NDUFA10 NECTIN3 NEK10 NELL1 NIPAL2 NLK NMD3 NPTXR NRN1 NRXN3 NTM OGA P2RY14 PAFAH1B1 PAK1 PALM2AKAP2 PARG PCED1B PDE10A PDE4B PDE5A PDE7A PDHX PDXDC1 PDZD2 PI4KA PIK3CB PLA2G4C PLAG1 PPP1R12A PPP2R3A PREPL PRKCA PRMT8 PRSS51 PSD3 PTH2R PTK2B PTPN5 PUM3 RAB11A RAPH1 RASGRF2 RBM25 RBM4B RCAN2 REDIC1 RFLNA RFTN1 RGS4 RNF150 RNF213 RNMT ROBO1 RPH3A RPP38 RSRP1 RTF1 RTN4 SCFD2 SECISBP2 SGCD SHC3 SHISA6 SIDT1 SIL1 SLC13A3 SLC22A24 SLC22A25 SLC35D4 SLC60A2 SLF1 SNRNP70 SORBS1 SORCS3 SPARCL1 SPATA7 SPDYE3 SPRED1 SPRED2 SRSF5 ST6GAL2 STAT1 STAT4 STK3 STRADB STRBP STS STXBP1 SUMF1 SV2B SVOP SYTL2 TAF1D TARBP1 TASP1 TCF25 TCHP TENT2 TESPA1 TET3 TFCP2 TIMP3 TLK1 TMEM179 TOM1L1 TRANK1 TRIM9 TTC8 UBE3A UGGT2 UNC13A VAV3 VSNL1 VWA3A WSB1 XYLT1 ZBBX ZRANB2 ZRANB3

Column: media-9.xlsx-EN-Protective_early
Genes (246): ABCB1 ADAM23 AKAP19 ANKUB1 ARGLU1 ARHGAP15 ARL6IP5 ARPP19 ATP1B1 ATP5F1E ATP5IF1 ATP5MJ ATP5MK ATP5PF BASP1 BCL2L14 BEX1 BEX2 BEX3 BEX4 BTD CABP1 CALM1 CALM3 CAV3 CC2D2A CCDC192 CCDC59 CCK CCNC CCNH CCNI CDC40 CGGBP1 CHGB CHORDC1 CHST9 CLU COX4I1 COX7C COXFA4 CPQ CREG2 CRLF3 CTNNA1 CTNNA3 DDX24 DDX3Y DDX5 DIRAS2 DNAJA1 DNAJA4 DNAJB1 DUSP16 DYNLL1 EID1 EIF1 EIF1B EIF4A2 EIF5 EPHB6 ERAP1 EYS FAM184B FAM227B FAU FILIP1L FRAS1 FTH1 FTL GABARAPL2 GAPDH GCNT1 GCNT4 GOLGA8A GOLGA8B GPATCH2 GPSM2 GRIA2 H2AZ1 HHIP HINT1 HMGN3 HNRNPA2B1 HNRNPDL HOOK2 HRH2 HSP90AA1 HSP90AB1 HSPA4L HSPA8 HSPD1 HSPH1 IFNGR2 IGSF10 IL7 KANSL1L KDM5D KLHL28 LCA5 LMO4 LRTM1 LUC7L3 MAK MDH1 MGLL MGST1 MGST3 MT-CYB MTCH1 MTCP1 MTERF1 MTFR1 NACA NDUFB2 NEFL NEK11 NLGN4Y NRDC NRN1 OLFM1 OPRM1 OPTN P2RY12 P2RY14 P4HA3 PAFAH1B1 PAK1 PCDH11Y PCSK1N PDCD7 PDE3B PDE5A PEBP1 PGP PLK2 PPP2R3A PRKD3 PRSS23 PRSS51 PTGR1 PTMA PTRH2 RAB11A RAPH1 RASA1 RASGRP1 REDIC1 REEP5 RERG RGS4 RNPC3 ROCK2 RPA3 RPL10 RPL10A RPL11 RPL13 RPL13A RPL14 RPL15 RPL18 RPL21 RPL23 RPL24 RPL3 RPL32 RPL34 RPL35A RPL37 RPL37A RPL38 RPL41 RPL5 RPL6 RPL7A RPL9 RPLP1 RPLP2 RPP38 RPS12 RPS14 RPS15 RPS18 RPS19 RPS23 RPS24 RPS27 RPS27A RPS3A RPS4X RPS7 RPS8 RTN4 SARAF SAT1 SCG3 SEC62 SELENOW SGCZ SHOC1 SKIC8 SLC22A24 SLC24A5 SLC39A10 SLC3A1 SLC60A2 SLF1 SNAP23 SOD1 SPARCL1 SRP14 SRSF5 STAT1 STMN1 STMN2 STRADB SUMF1 SYNC SYT11 TACC1 TAF1D TCEAL2 TCHP THY1 TIMP3 TMSB10 TOM1L1 TOMM20 TPT1 TTC19 TTN TUBA1A UBC UBE2U UBE3A UQCRB USP9Y UTY VDAC3 VPS36 VWA3A WSB1 YWHAB ZBBX ZRANB2

Column: media-9.xlsx-EN-Damaging_early
Genes (250): ABL2 ADCY9 ADGRB3 ADGRL2 ADGRL3 AFF3 AGAP1 AGBL4 ANKRD36 ANKRD36C ANKS1B ANTXR1 APBA1 ARB2A ARID1B ASTN1 ATP8A2 ATRNL1 ATXN1 AUTS2 BCL2 BRINP3 BTBD9 CACNA1C CACNA2D3 CACNG2 CADM1 CADM2 CALN1 CAMK1D CCDC3 CCND3 CCSER1 CDH12 CDH13 CDH18 CDH2 CDH8 CDKAL1 CELF2 CEP112 CHD5 CHRM3 CLSTN2 CMSS1 CNKSR2 CNTN1 CNTN3 CNTNAP2 CREBBP CRPPA CSMD1 CSMD2 CSMD3 CTNNA2 CTNND2 CUX1 CUX2 DAB1 DAPK1 DCC DDAH1 DGKB DLG2 DLGAP2 DOCK4 DPP6 DPYD DTNA EDIL3 EFNA5 EIF4G3 ELAVL3 EPHA6 ESRRG EXOC4 EXOC6B FAF1 FAM222B FANCL FAT3 FGF12 FGF14 FLRT2 FRMD4A FRMD5 FTO GAB1 GABRB1 GALNT17 GALNTL6 GFOD1 GLIS3 GMDS GNAQ GPATCH8 GPC5 GPR174 GREB1L GRIA1 GRIA4 GRID2 GRIN1 GRM1 GRM5 GRM7 HCN1 HIVEP3 HTR1E IGF1R IGSF21 IL1RAPL1 INO80D INPP4B IQCJ-SCHIP1 KANSL1 KCNB2 KCND2 KCND3 KCNIP4 KCNQ5 KCTD16 KDM6A KHDRBS2 KIAA1549L KIF13A KIRREL3 KLF12 KLF3 KLHL29 KLHL32 KSR2 LARGE1 LDB2 LHFPL6 LIMCH1 LINGO2 LPP LRFN5 LRP1B LRRC37A3 LRRC4C LRRC7 LRRTM3 LRRTM4 LSAMP MACF1 MACROD2 MAGI2 MAN1A1 MAPK10 MCTP1 MICAL3 MKLN1 MLLT3 MMP16 MT-ND3 MTUS2 MYT1L NALF1 NAV3 NCAM1 NCAM2 NCOA1 NDST3 NEGR1 NELL1 NLGN1 NR3C2 NRG3 NRXN1 OPCML PAN3 PBX1 PCDH7 PDE1A PDE4D PDZRN3 PLCE1 PLXDC2 PPP3CA PRUNE2 PSPC1 PTK2 PTPRD PTPRT RAB27B RABGAP1L RALYL RASGRF2 RBFOX1 RBFOX3 RERE RFX3 RIMS2 RNLS ROBO2 RORA RUNX1T1 RYR2 SATB2 SETBP1 SFPQ SHISA9 SIPA1L1 SLC16A7 SLC8A1 SLCO3A1 SLIT3 SMYD3 SNTG1 SNX30 SPIDR SSH2 ST6GALNAC5 STAG1 STOX2 STPG2 STX8 SYT1 SYT14 TAFA1 TAFA2 TAFA5 TBC1D1 TCF4 TENM2 THRB TIAM1 TJP1 TMEM108 TMEM132B TMTC1 TNR TNRC6A TOX TTC28 TTC7B UBE2E2 UBE2E3 UNC79 WWOX ZBTB16 ZDHHC14 ZFAND3 ZFPM2 ZNF25 ZNF609 ZNF804A ZNF91

Column: media-9.xlsx-EN-Protective_late
Genes (247): AAK1 ABHD18 ACTN4 ADAM22 ADAM23 ADAMTSL1 ADCY8 AEBP2 AGBL1 AHI1 AIG1 ANKRD13C ANKRD26 ANKS1B ANO4 ARAP2 ARHGAP21 ARHGAP26 ASAP2 ASIC2 ATAD2 ATP8B1 ATPAF1 C3orf38 CABP1 CACNB4 CADPS CADPS2 CAPS2 CARMIL1 CAST CCAR1 CCDC59 CCDC88A CCSER1 CDC14B CDK12 CDK14 CDKL1 CENPC CFAP221 CIT COBLL1 COL11A1 CPD CPNE4 CRACDL CSNK2A2IP CTNNA2 DCC DCLK1 DDX17 DDX24 DDX5 DGKI DPP10 DYNC2I1 EHBP1 ELP2 EML6 ENSA EPS15 ETV6 FAM81A FBXL17 FBXO22 FHIT FIRRM FMN1 FMN2 FOXP2 FRAS1 GABRG3 GCC2 GCNT4 GDPD1 GLCCI1 GOLGA8A GOLGA8B GOLM2 GOLT1B GPATCH2 GPR137C GRK3 GRM3 HABP4 HDAC9 HERC2 HMGCLL1 HMGN3 HNRNPDL HS3ST5 HTR1F ICA1 IL1RAP IL1RAPL2 ITFG1 ITPR2 ITPRID2 KALRN KATNBL1 KAZN KCNC2 KCNIP4 KCNQ3 KCNT2 LCMT1 LEPR LINC02210-CRHR1 LRRK1 LSAMP LUC7L LUC7L3 MAGI3 MAN2A1 MANBA MAP2K5 MAPK14 MARCHF1 MAST4 MCF2L2 MDGA2 MGST3 MLIP MOB3B MPHOSPH8 MT-ATP6 MT-CO1 MT-CO2 MT-CO3 MT-CYB MT-ND1 MT-ND3 MT-ND4 MTERF1 MYRIP NDUFA10 NEMF NIPAL2 NPAS3 NR2C1 NREP NRG1 NRXN3 NTN4 NTNG1 NTRK2 OSBPL1A OSBPL3 OTUD3 PAFAH1B1 PAM PCDH9 PCED1B PCNT PDE10A PDE3B PDE4B PDE7A PDK3 PDS5A PDZRN4 PEX5L PIK3C2A PIK3CA PLCB1 POU6F2 PPP2R2B PRDM2 PRKCH PTCHD4 PURG RAPGEF5 RASGRF1 RBM4 RFC3 RNF157 RNPC3 RORB RPE RPH3A RPL37A RPS6KA3 RUFY2 RXFP1 SEMA3A SEMA6D SFXN5 SGCZ SIDT1 SLC24A2 SLC35F1 SLC38A1 SLC38A11 SLC44A5 SORCS1 SORL1 SOX5 SPAG16 SPARCL1 SPATA6 SPPL2A SRRM2 ST8SIA1 ST8SIA5 STAT4 STXBP5L SUGP2 SYCP2L SYTL2 TACC1 TAF1D TARBP1 TCF7L2 TERF2IP TESPA1 TMEM179 TOX TPK1 TRAPPC9 TRHDE TRMT9B TRPM3 TSEN15 TSHZ2 TTC39B TTC39C UGGT2 UNC5D USP33 UST VDAC3 VPS13D VWC2 VWC2L XRN1 YARS1 ZBBX ZBED5 ZC3H6 ZDHHC2 ZIM2 ZNF235 ZNF248 ZNF451 ZNF675 ZNF804B

Column: media-9.xlsx-EN-Damaging_late
Genes (250): ABLIM2 ADAMTS2 ADGRL3 AGPAT4 AJAP1 ANKRD17 ANKUB1 ARHGAP12 ARHGAP15 ARIH2 ASXL3 ATP2B1 ATP2B4 AUTS2 BAIAP2 BASP1 BSN BTBD9 CACNA1C CACNA1E CADM1 CALM1 CALM3 CALN1 CAMK1D CAMK2A CAMK2B CAMK2N1 CCDC6 CCNY CD99L2 CDH12 CDH13 CDH18 CDH20 CDH22 CDH9 CELF2 CELF4 CHRM3 CLSTN2 CNTN5 CRLF3 CTNNA3 CTNND2 CUX2 DAB1 DGKB DGKG DKK3 DPYD DSE DYNC1I2 DYNC2H1 EDIL3 ENC1 EPHA6 EXOC4 FAM171B FAT3 FGFR1OP2 FILIP1L FLRT2 FNIP2 FRMD4A FSTL4 GALNT13 GALNT18 GALNT9 GALNTL6 GAS7 GFOD1 GMDS GNAQ GNG2 GPC3 GPM6A GPM6B GREB1L GRIA1 GRIA4 GRIK4 GRIN2B GRM1 GSE1 GUCY1A2 HHAT HIVEP3 HLCS HLF HMGB1 HP1BP3 HS6ST1 HS6ST3 HSP90AA1 HSPA12A IGSF11 IGSF21 IHO1 INTS6 IQCJ-SCHIP1 KANSL1 KAT6B KCND2 KCND3 KCNH7 KCNJ6 KCNK1 KCNQ5 KCTD16 KCTD8 KIF13A KIRREL3 LINGO1 LRFN2 LRPAP1 LRRC37A3 LRRN2 MAML2 MAN1A1 MAP2 MAP6 MEIS2 MGST1 MICAL3 MICU1 MLLT3 MMP16 MNAT1 MSH4 MTA3 MTUS2 MYCBP2 MYT1L NCAM1 NCAM2 NCOR2 NDST3 NEGR1 NFAT5 NFIB NHSL2 NLGN4Y NPTN NPTX1 NPTXR NR3C2 OLFM1 OPRM1 PACRG PBX1 PDE1A PDE2A PDXDC1 PDZD2 PGBD5 PHIP PIK3CB PLAG1 PLCB4 PLXDC2 PLXNA4 PNMA2 PPFIA2 PPM1A PPP2R2C PPP3CA PPP4R4 PRKAG2 PRKG1 PRNP PSAP PTK2 PTPRG PTPRN2 PTPRR PTPRS QKI RALYL RAPH1 RASGRF2 RBFOX3 RBPJ RFX3 RGS6 RIMBP2 ROBO1 RPS6KA2 RUNX1T1 RYBP SDK1 SEMA3C SETBP1 SEZ6L SFPQ SGK1 SH3RF3 SHISA9 SHTN1 SIPA1L1 SLC24A4 SLC4A7 SLC6A7 SLC7A14 SLC8A2 SLCO3A1 SLIT3 SMAD3 SOBP SPTBN1 SSBP2 SSBP3 SSH2 STAG1 STAT1 STOX2 STXBP6 SYN2 TAFA1 TAFA2 TAFA5 TANC2 TBC1D5 TENM4 THSD7A TIMP3 TMCC1 TMEFF2 TMEM108 TMEM132B TMEM178B TNR TRERF1 TSC22D1 TSPAN7 TSPYL1 TTC28 TTC3 UBE2E2 UBE3A USP9Y VAV3 YWHAG YWHAZ ZDHHC14 ZEB2 ZFAND3 ZFPM2 ZMIZ1 ZNF804A

Column: media-9.xlsx-IN-braak_increase_early
Genes (250): ADARB2 ADGRB3 ADGRL3 AFDN AHCY AKAP6 AKT3 ANK2 ANK3 ANKRD26 ANKRD30B ANKRD36 ANKS1B ANO4 ARHGAP18 ARHGAP26 ARID1B ARID5B ARL15 ASPH ATOSA ATP8A1 ATP8A2 ATRNL1 BABAM2 BAZ2B BBS9 BICC1 CA8 CADM1 CADM2 CCDC59 CCNH CCSER1 CD47 CDC42BPA CDH18 CDHR3 CDK14 CDKAL1 CELF2 CEP290 CERS6 CLASP1 CNKSR2 CNTN1 CNTN3 CNTN5 CNTNAP2 CNTNAP5 COBL CPSF6 CSMD1 CSMD3 CWC27 DCC DGKB DLG2 DNM3 DOK6 DPP10 DSCAM DST DYM DYNC1I1 DYNC2H1 EHBP1 ELAPOR2 ENPP2 ENSA EPHA6 EPHA7 ERBB4 EXOC2 EXOC4 FBXL17 FBXL7 FER FGF12 FGF13 FGF14 FHIT FLRT2 FMN1 FRY FTO FUT9 GABRA4 GABRB1 GABRB2 GALNT13 GDAP1 GHR GLCCI1 GPHN GRIA2 GRIA4 GRIP1 GRK3 GUCY1A2 GUCY1B1 HECW1 HMGCLL1 HS6ST3 IGF1R IL17RD IL1RAP IL1RAPL1 IMMP2L INPP4B IQCJ-SCHIP1 ITGA8 JAKMIP2 JPH4 KCND2 KCNH7 KCNJ3 KCNQ5 KCTD16 KHDRBS2 KIAA0825 LAMA3 LCORL LDB2 LEPR LINC02210-CRHR1 LRBA LRCH2 LRFN5 LRP1B LRRC4C LRRC7 LRRTM3 LRRTM4 LSAMP LUZP2 MACROD2 MAGI2 MANBA MAP4K3 MAP7 MAPK10 MBD5 MBNL1 MEF2C MGAT4C MGAT5 MLLT3 MSI2 MT-ND3 MTERF1 MYO16 MYO1B N4BP2 NALF1 NAV3 NBEA NEBL NECAB1 NEGR1 NELL2 NFIA NFIB NLGN1 NR3C2 NRG3 NRXN3 NTNG1 OPCML OSBPL8 PAM PCDH9 PDE4D PDZRN3 PHF3 PIK3CA PKP4 PLCB1 PLCXD3 PLP1 PNISR PPFIA2 PPP3CA PRELID2 PRKD1 PRKG1 PRR16 PRUNE2 PTPN13 PTPRM RAPGEF2 RARB RBMS3 RFX3 RORA RPS6KA2 RPS6KA5 RYR2 SCAPER SEM1 SH3GL3 SHPRH SLAIN1 SLC24A2 SLC2A13 SLC35F4 SLC9A9 SLIT2 SLITRK5 SNAP91 SNTG1 SPAG16 SPARCL1 SPOCK1 SSBP2 STXBP5 STXBP5L SUPT3H SYCP2L SYN2 SYN3 SYNE1 SYT1 TAFA2 TBCK TCF4 TFDP2 TMEM232 TNKS TNRC6B TOX TRPC4 TSPAN5 TTC28 UNC5C UNC5D USP47 VPS13A WWP1 XRN1 ZBTB16 ZBTB20 ZFPM2 ZNF248 ZNF25 ZNF273 ZNF385B ZNF451 ZNF638 ZNF804A

Column: media-9.xlsx-IN-braak_decrease_early
Genes (248): ABCB1 ABR ACTG1 ACTR2 ADCY2 ANKRD55 ANKUB1 APLP2 ARGLU1 ARHGAP15 ARIH2 ARL4C ARL6IP5 ATCAY ATP1B1 ATP1B3 ATP2A2 ATP5MK ATP6V0A1 ATP6V0E2 ATP6V1A BACH1 BCL11A BCL2L14 BEX1 BEX2 BEX3 BEX4 BICDL1 CACNG8 CALM1 CALM3 CALY CAMK2A CAMK2N1 CCDC136 CCDC57 CCK CD99L2 CDH12 CHGB CHRM3 CIRBP CLSTN3 CNR1 COX7C COXFA4 CRH CRLF3 CTNNA3 CXCL14 CYSTM1 DDX24 DENND2B DLGAP4 DNAJA1 DNM1 DYNLL1 EID1 EIF1 EIF4A2 ENO4 ENTREP2 EPHB6 ERCC1 ETV5 EYS FARP1 FGF1 FILIP1L FRRS1L FTH1 FTL FUS GABBR1 GABBR2 GAD1 GALNT11 GAP43 GGT7 GNAO1 GOLGA8A GOLGA8B GPC3 GRIK1 GRIK3 GRM7 H3-3B HACD3 HGSNAT HINT1 HMGN1 HOOK2 HSP90AA1 HSP90AB1 HSPH1 HUNK IFNGR2 IGF1 IL1RAPL2 IL7 IQSEC1 JARID2 KCND3 KCNIP1 KIAA1217 KIAA1549L KIF1A KIF26B LHFPL3 LRP8 MAN1A1 MAP1LC3A MAP3K13 MAPT MARCHF4 METAP1D MGLL MT-CO1 MT-CYB NACA NDUFB2 NETO2 NLGN4Y NPTXR NTM OLFM2 OSBP2 PAFAH1B1 PCDH11Y PDCD7 PDE10A PDE4B PDE5A PDXDC1 PEBP1 PGP PIK3CB PITPNC1 PLXNA2 PPP6R2 PTGR1 PTMA PTPRE PTPRJ PTPRS R3HDM2 RAB11A RAI1 RAPH1 RASGRF2 RBFOX3 REDIC1 REEP1 REEP5 RELN RIMBP2 RNF111 ROBO1 ROBO2 RPH3A RPL10 RPL10A RPL11 RPL13 RPL13A RPL14 RPL15 RPL21 RPL24 RPL3 RPL32 RPL37A RPL38 RPL41 RPL5 RPL6 RPL7A RPLP1 RPS12 RPS15 RPS18 RPS23 RPS24 RPS27 RPS27A RPS7 RTF1 RTN3 SAMD4A SARAF SCAI SCAMP5 SCG2 SCG5 SEC62 SELENOW SEPTIN7 SERINC1 SEZ6L2 SFPQ SHANK1 SHC3 SHISA6 SLC12A5 SLC22A17 SLC24A3 SLC60A2 SLC8A3 SNRNP70 SPRED1 SPRED2 SRRM4 SRSF5 SRSF7 SST STAT1 STMN1 STMN2 STRADB SUGP2 SYP SYT11 TCEAL2 TCHP THY1 TIMP2 TMEM178B TMEM59L TMSB4X TOMM20 TRAPPC9 TTN TUBB2A UBASH3B UBE3A UNC13A UPF3A USP9Y UTY VAV3 VGF VIP VSNL1 WLS WSB1 YWHAZ ZPBP

Column: media-9.xlsx-IN-braak_increase_late
Genes (250): ADAMTSL3 ADARB2 ADGRB3 AFF3 AKAP6 ANGPT1 ANK2 ANK3 ARHGAP28 ARID1B ARID5B ARL15 ASTN2 ATOSA ATP8A2 ATRNL1 ATXN1 BBS9 BICC1 BRINP3 CA8 CACNA2D1 CADM1 CADM2 CADPS CCSER1 CDH18 CDH20 CDK14 CDR2 CELF2 CELF4 CHSY3 CNTN1 CNTN5 CNTNAP2 CNTNAP5 COBL CRACD CRADD CRB1 CSGALNACT1 CSMD1 CSMD3 CTNNA2 CTNND2 CXXC4 DGKB DLG2 DLGAP1 DOK6 DPP10 DRC8 DSCAM DSCAML1 DST EDIL3 EFNA5 EGFR EHBP1 EPHA6 EPHA7 ERBB4 FBXL7 FGF12 FGF13 FGF14 FHIT FIGN FLRT2 FRY FUT9 GAB1 GABRB1 GABRB2 GABRG3 GDAP1 GPR174 GRIA1 GRIA4 GRIN2A GRM5 GUCY1A2 HPSE2 HTR1E IGF1R IGFBP5 IL1RAPL1 IQCJ-SCHIP1 JAKMIP2 KCNC2 KCND2 KCND3 KCNH7 KCNIP4 KCNJ3 KCNQ3 KCNQ5 KCTD1 KCTD16 KHDRBS2 KLHL29 KSR2 LARGE1 LDB2 LDLRAD4 LHFPL2 LINGO2 LRFN2 LRRC3B LRRC4C LRRC7 LRRTM3 LRRTM4 LSAMP LUZP2 LYPD6 MACROD2 MAGI2 MAP3K5 MAP7 MCTP1 MEF2C MGAT4C MICAL3 MLLT3 MRTFB MSI2 MSRA MT-ATP6 MT-CO2 MT-CO3 MT-CYB MT-ND1 MT-ND2 MT-ND3 MT-ND4 MYO16 MYT1L NALF1 NAV3 NCAM2 NEGR1 NFIA NFIB NLGN1 NPAS3 NR3C2 NRG3 NRXN1 NRXN3 NTNG1 NYAP2 OLFM3 OPCML PBX1 PCDH7 PCDH9 PDE4D PDGFD PDZRN3 PEX5L PHACTR1 PKNOX2 PKP4 PLCB1 PLCB4 PLCXD3 PLEKHA5 PLP1 PLXNA4 PNISR PPFIBP1 PPM1L PPP2R2B PRELID2 PRKCA PRKD1 PRKG1 PRR16 PTCHD4 PTPN13 PTPRD PTPRG PTPRT QTMAN RABGAP1L RALYL RBFOX3 RFX3 RGS12 RGS6 RGS7 RORA RPS6KA2 SAMD12 SCN1A SEM1 SEMA6D SESN1 SGCZ SHISA9 SLC24A2 SLC2A13 SLC35F4 SLC39A11 SLC8A1 SLCO3A1 SLIT2 SNTG1 SPECC1 STAG1 STPG2 STXBP5L SYN3 SYNE1 SYT1 TAFA2 TBC1D5 TCF4 TENM2 TENM4 TMEFF2 TMEM132B TMEM132C TMEM132D TMEM232 TMTC2 TOX TRERF1 TRPC4 TRPM3 TRPS1 TSPAN5 UBE2E2 UNC13C UNC5C UNC5D VTI1A VWC2L WWOX WWP1 ZBTB20 ZDHHC14 ZEB2 ZFPM2 ZMYND8 ZNF385B ZNF536 ZNF804A

Column: media-9.xlsx-IN-braak_decrease_late
Genes (248): AAK1 ABCB1 ACTR2 ADAMTS19 AEBP2 AHI1 ANKRD55 ANKUB1 APLP2 ARGLU1 ARHGAP12 ARHGAP15 ARIH2 ARL4C ARMCX4 ARNT2 ATP13A3 ATP1A1 ATP1B1 ATP1B3 ATP2A2 ATP2B1 ATR B4GALT6 BACH1 BACH2 BCL2L14 BEX1 BEX2 BEX3 BEX4 BTBD8 BTD C2CD5 CALM1 CALM3 CALY CAMK2A CC2D2A CCDC91 CCNC CD99L2 CDC14B CDH12 CIRBP CLIP4 CLTC COL25A1 CRLF3 CTNNA3 CXCL14 DDX17 DDX24 DDX5 DGKG DNM1L DPH6 EIF4A2 ELAVL2 ELP2 EML6 ENO4 ENPP2 EPB41L2 ESYT2 EXOC1 EYS FAM184B FAM81A FAR1 FBXL13 FILIP1L FNBP4 FNDC3A FOCAD GAD1 GAD2 GALNT11 GAS7 GLS GNPTAB GOLGA8A GOLGA8B GPC3 GPSM2 GRM7 H3-3B HAT1 HGSNAT HLTF HMGN1 HNRNPDL HNRNPU ICA1 IFNGR2 IL3RA IL7 IMMP2L IRF1 ITFG1 KCNQ1 KIAA1217 KIF21A KIF26B KIF3A KLHL28 LONRF1 LONRF2 LPGAT1 LRP8 LRPAP1 LRRC39 LRRC8B LRRFIP2 MAK MAX MDH1 METAP1D MFN1 MICU2 MICU3 MORF4L1 MTCH1 MTCP1 MTERF1 MYCBP2 MYEF2 MYO6 NBAS NDFIP1 NDUFA10 NF1 NMD3 NMT1 NPTXR NUCKS1 OGA PAFAH1B1 PAM PARG PCSK5 PDE10A PDE1C PDE3B PDE4B PDE5A PDE8A PDHX PDXDC1 PEBP1 PGAP1 PGRMC1 PHC3 PHF20L1 PIK3CB PIP5K1B PITPNC1 PJA2 PLAG1 PLCH1 PLPPR4 PLPPR5 PLXNC1 PNMA2 PPM1K PPP3CB PREPL PRNP PSAP PTGR1 RAB11A RAPH1 RASA1 RASGRF2 RBFOX2 RCN2 RDX REDIC1 RELN RNF111 RNMT ROBO1 ROBO2 RPL13 RPL37A RTF1 RTN4 SAMD4A SARAF SCAMP1 SCAMP5 SCG2 SEC62 SERINC1 SFPQ SHC3 SIDT1 SLC25A36 SLC4A8 SLC60A2 SLF1 SMCHD1 SNRNP70 SPDYE3 SPRED1 SPRED2 SRSF5 STAT1 STAT4 STRADB STRBP SUMF1 SYT11 TAF1D TARBP1 TASP1 TCF25 TCHP TERF2IP TMEM179 TMSB4X TOM1L1 TRAPPC9 TSPAN7 TSPYL2 TTC19 TTN UBE2B UBE3A UGGT2 ULK2 USP11 VAV3 VEZT WDPCP WLS WSB1 XPO1 YME1L1 YTHDC2 YWHAG ZFHX2 ZNF483 ZNF540 ZNF565 ZPBP ZRANB2 ZRANB3

Column: media-9.xlsx-IN-Protective_early
Genes (247): ABCB1 AHI1 AHR ANKUB1 APLP2 ARGLU1 ARHGAP15 ARL4C ARL6IP5 ATP1A1 ATP1B1 ATP5IF1 BACH1 BCL2L14 BEX1 BEX2 BEX3 BEX4 BTD C1QTNF7 CALM1 CALY CAMK2G CC2D2A CCK CCNC CDH12 CEP57 CLSTN1 CLU COX7C COXFA4 CRLF3 CTNNA1 CTNNA3 CXCL14 DDX24 DDX46 DDX5 DNM1L DYNC1H1 DYNC2I1 EFCAB13 EIF1B EIF4A2 ENO4 EPHB6 ERAP1 ERO1B EYS FAM184B FAU FBXL13 FILIP1L FTH1 FTL GAD1 GAD2 GNAS GOLGA8A GOLGA8B GPC3 GPSM2 GRIK3 H3-3B HACD3 HAT1 HINT1 HMGN1 HNRNPA2B1 HNRNPDL HOOK2 HSP90AA1 HSP90AB1 HSPD1 IFNGR2 IL7 ITGA9 ITGB3BP ITM2B KCNC1 KIF26B KLHL28 LYRM2 MAK MAX MDH1 METAP1D MGST3 MPHOSPH8 MT-CO1 MTCH1 MTCP1 MTERF1 NACA NDFIP1 NLGN4Y NME7 NPEPPS NRDC OCIAD1 OLFM1 P2RY14 P4HA3 PAFAH1B1 PAPPA PARG PAXBP1 PCSK1N PDCD7 PDE5A PDXDC1 PEBP1 PGP PIGC PIK3C2A PIK3CB PPM1K PPP2R3A PRSS51 PSIP1 PTGR1 PTMA PTPRA PTRH2 PWWP3A RAB11A RAPH1 RASA1 RASGRF2 RBM4B RDX REDIC1 REEP5 RNPC3 RPAP2 RPL10 RPL10A RPL11 RPL13 RPL13A RPL14 RPL15 RPL18 RPL19 RPL21 RPL23 RPL23A RPL24 RPL28 RPL3 RPL30 RPL32 RPL34 RPL35A RPL37 RPL37A RPL38 RPL41 RPL5 RPL6 RPL7A RPL9 RPLP1 RPS12 RPS14 RPS15 RPS18 RPS19 RPS23 RPS24 RPS25 RPS27 RPS27A RPS3A RPS4X RPS7 RPS8 RTF1 RTN3 RTN4 SARAF SAT1 SCG2 SCG3 SCG5 SCN9A SEC62 SELENOW SEZ6L2 SGCE SHOC1 SKIC8 SLC22A17 SLC24A5 SLC3A1 SLC60A2 SLF1 SNRNP70 SPARCL1 SPDYE3 SRGAP3 SRP14 SRRM2 SRSF10 SRSF5 SST STAG3 STAT1 STMN1 STMN2 STRADB SUGP2 SUMF1 SYP SYT11 TAF1D TCEAL2 TCF25 TCHP TERF2IP THY1 TIMP2 TM2D3 TMA7 TMSB4X TOM1L1 TOMM20 TRIM25 TSPAN7 TTC19 TTN TUBB2A TUT4 UBE3A UPF3A UQCRB USP11 USP9Y UTY VAV3 VDAC3 WSB1 YWHAB ZNF302 ZPBP ZRANB2

Column: media-9.xlsx-IN-Damaging_early
Genes (250): ADARB2 ADGRB3 ADGRL2 ADGRL3 AFF2 AFF3 AHCY AK5 AKAP6 ANK2 ANK3 ANKRD30BL ANKRD36 ANKS1B AOPEP ARAP2 ARID1B ARPP21 ATOSA ATXN1 AUTS2 BACH2 BBS9 BCAS3 BRINP3 C8orf34 CACNA2D1 CADM1 CADM2 CALN1 CCSER1 CDH10 CDH13 CDH18 CDH2 CDH20 CDKAL1 CELF2 CHRM3 CHSY3 CLVS1 CNTN1 CNTN3 CNTN4 CNTN5 CNTNAP2 CNTNAP5 COBL COL11A1 CRACD CRIM1 CRPPA CSMD1 CSMD3 CSRNP3 CTNNA2 CTNND2 DAB1 DCC DGKB DLG2 DMD DOCK10 DOK6 DPP10 DPP6 DSCAM EDIL3 EFNA5 EGFR ELAVL4 ELMO1 EPHA3 EPHA5 EPHA7 ERBB4 ESRRG EXOC4 EXOC6B EXT1 FAM222B FBXL7 FGF12 FGF14 FIGN FLRT2 FRMD4A FRMPD4 FSTL5 FTO FUT9 GABRB1 GABRB2 GABRG3 GALNT13 GALNT17 GALNTL6 GPR149 GPR174 GRIA4 GRID2 GRIK2 GRIP1 GRM5 GUCY1A2 HDAC9 HS6ST3 HTR1F IGSF11 IL1RAPL1 IMMP2L INO80D INPP4B IQCJ-SCHIP1 KCNC2 KCND2 KCNH7 KCNIP4 KCNJ3 KCNQ5 KCNT2 KCTD1 KCTD16 KHDRBS2 KITLG KLF3 LINGO2 LPP LRP1B LRRC3B LRRC4C LRRTM3 LRRTM4 LSAMP MAGI2 MAP2 MARCHF1 MAST4 MBNL1 MDGA2 MGAT4C MLLT3 MT-ND3 MYO16 NALF1 NAP1L3 NAV3 NCALD NCAM2 NEGR1 NELL1 NFIA NFIB NLGN1 NPAS3 NR3C2 NRG1 NRG3 NRXN1 NRXN3 NTNG1 NTRK2 NYAP2 OLFM3 OXR1 PBX1 PCDH9 PCSK2 PDE3A PDE4B PDE4D PDZRN3 PHACTR1 PLCB1 PLCE1 PLCL1 PLCXD3 PLD5 PLP1 PLXDC2 PRKD1 PRKN PRR16 PRUNE2 PSPC1 PTPRD PTPRG PTPRK QKI RABGAP1L RARB RASSF2 RBFOX1 RFX3 RGS6 RGS7 RIMS1 RNF150 ROBO1 ROBO2 RORA SAMD12 SAMD4A SEMA6D SEZ6L SFPQ SGCD SGCZ SGIP1 SGK1 SHISA9 SLC26A3 SLC2A13 SLC35F1 SLC35F4 SLIT2 SMYD3 SNTG1 SORCS1 SPOCK1 SSBP2 STARD13 STPG2 SYN3 SYT1 TAFA2 TBC1D5 TCF12 TCF4 TENM2 THRB THSD7B TMEFF2 TMEM132D TNKS TOX TRPS1 TTC28 UNC5C UNC5D VTI1A VWC2L WWOX ZBTB16 ZC3H13 ZEB2 ZNF385D ZNF536 ZNF804A ZNF804B

Column: media-9.xlsx-IN-Protective_late
Genes (249): AAK1 ABAT ABCA10 ABCA5 ABHD18 ABLIM2 ADAM23 ADCY8 AEBP2 AHI1 ANK1 ANKRD26 ANKRD36B ANO4 ARFGEF2 ARGLU1 ARNT2 ATCAY ATP1A1 ATP1B1 ATP6V0A1 ATR BIRC6 BRINP2 C11orf58 CABP1 CACNA1A CALD1 CAMK2G CAPN7 CCDC59 CCDC88A CD46 CDK12 CENATAC CEP295 CEP57 CEP95 CIT CLASP2 CLEC16A CLIP1 CLIP4 CPLANE1 DDX17 DDX24 DDX5 DENND2B DGKD DHX36 DIP2A DIXDC1 DNAAF9 DNM1 DNM1L DTNB DYNC2I1 ELP2 EML6 ENSA EPB41L2 EPB41L5 EPS15L1 ERO1B ESYT2 EXOSC10 EYS FAM135B FBXO22 FMN1 FNBP4 FTH1 GAD1 GARNL3 GDPD1 GGA2 GGT7 GIT2 GLG1 GLMN GOLGA4 GOLGA8A GOLGA8B GOLM2 GRIPAP1 GRK3 GRK4 HABP4 HECTD4 HERC1 HERC2 HERC4 HGSNAT HMGN3 HNRNPDL HTT ICA1 INTU ITFG1 JAK1 KATNBL1 KDM1A KIAA1217 KIF26B KLHDC1 L2HGDH LINC02210-CRHR1 LPIN1 LRRFIP1 LUC7L LUC7L3 MANBA MAP2K5 MAP4K5 MAPK14 MAPT MARK3 MAST1 MAX MBTPS1 MCF2L2 MDH1 MDN1 METTL6 MGST3 MICAL2 MICU2 MPHOSPH8 MROH1 MTERF1 MYRIP N4BP2L2 NCOR1 NDFIP1 NDUFA10 NDUFS1 NEMF NFX1 NIN NKTR NMNAT2 NPEPPS NR2C1 OGA ORC2 OSBPL6 PAFAH1B1 PCM1 PCNT PDCD7 PDE10A PDE3B PDE5A PGP PI4KA PIGL PIK3C2A PKD2 PNN PPIP5K1 PPIP5K2 PPWD1 PRKDC PTCD3 PTPRA PWWP3A RAP1GAP2 RAPGEF5 RASGRF2 RBM25 RBM4 RCOR3 RFLNA RNF149 RNF157 RNPC3 RPAP2 RPL37A RTF1 RUFY2 SANBR SCG3 SEPTIN2 SGSM1 SH3PXD2A SIDT1 SLC23A2 SLC25A12 SLC4A8 SMCHD1 SNAP91 SNRNP70 SNX9 SPARCL1 SPG7 SPTAN1 SRGAP3 SRRM2 SRRM3 SRRM4 SRSF11 SRSF5 STAT1 STAT4 STXBP1 SUGP2 SUMF1 SYCP2L TAF1D TARBP1 TARS3 TCF25 TCHP TERF2IP TMEM179 TOP6BL TPST1 TRANK1 TRMT9B TTC19 TTC21B TUBGCP5 TUT4 TXNDC16 UBE3A UBR2 UNC80 UPF3A USP11 USP33 USP48 VDAC3 VPS13C VPS13D VPS36 VPS53 WDR19 WDR37 XRN1 ZBED5 ZFP90 ZFR2 ZIM2 ZNF248 ZNF451 ZNF540 ZNF675 ZRANB2 ZZEF1

Column: media-9.xlsx-IN-Damaging_late
Genes (250): ADARB2 ADGRB3 ADGRL2 ADGRL3 AFF2 ANK2 AP1S2 APP ARHGAP28 ARHGAP5 ARID1B ARIH2 ARL17B ARPP21 ATXN1 BASP1 BTBD9 CADM1 CADM2 CAMK4 CCSER1 CD99L2 CDH10 CDH18 CDH2 CDH20 CELF2 CFAP161 CHL1 CHSY3 CLVS1 CNR1 CNTLN CNTN1 CNTN3 CNTN5 CNTNAP2 CRACD CRADD CRIM1 CRPPA CSGALNACT1 CSMD1 CSMD3 CSRNP3 CTNNA2 DLG2 DMD DOK6 DPP10 DPP6 DPYD DSCAM DYNC2H1 EDIL3 ELAVL4 EPC2 EPHA3 EPHA5 EPHA6 EPHA7 ERBB4 ESRRG EXOC4 EXT1 FAT4 FBXL7 FGF14 FHIT FIGN FLRT2 FSTL5 FUT9 FZD3 GABRA1 GABRB1 GABRB2 GALNT13 GALNTL6 GNAQ GPM6A GPR174 GRIA1 GRIA4 GRID2 GRIK2 GRIN2B GRIP1 GRM5 GUCY1A2 HDAC9 HMGB1 HS3ST5 HS6ST3 IGFBP5 IGSF11 IL1RAPL1 IL1RAPL2 IMMP2L INPP4B KANSL1 KCNC2 KCND2 KCNH7 KCNIP4 KCNJ3 KCNQ5 KCTD16 KHDRBS2 KIT KITLG LDB2 LINGO2 LPP LRFN2 LRFN5 LRP1B LRRC4C LRRTM3 LRRTM4 LSAMP LUZP2 LYPD6B MAGI2 MAP1B MAP2 MARCHF1 MED13L MELK MGAT4C MICU1 MIPOL1 MLLT3 MMP16 MT-ATP6 MT-CO3 MT-ND1 MT-ND3 MT-ND4 MT-ND4L MT-ND6 MYO16 NALF1 NAP1L3 NAV3 NCAM2 NDST3 NECAB1 NEGR1 NELL1 NFIB NFIX NKAIN2 NLGN1 NLGN4Y NOVA1 NPAS3 NR2F1 NR3C2 NRG3 NRXN1 NRXN3 NTNG1 NTRK2 NUP210L NXPH1 NYAP2 OLFM3 PARM1 PCDH11Y PCDH9 PDE4B PDE4D PDZRN3 PHACTR1 PLCB1 PLCB4 PLCL1 PLCXD3 PLP1 PLPPR1 PLXDC2 PPM1L PPP3CA PRKD1 PRNP PROX1 PRR16 PTPRD PTPRK PTPRT QKI RALA RALYL RASGEF1B RFX3 RNF150 RNLS ROBO1 RORA RYBP SEM1 SEMA6D SEPTIN11 SGCD SGCZ SGK1 SH3RF3 SHISA9 SLC35F1 SLC35F4 SLC8A1 SLIT2 SNTG1 SORCS1 SPOCK1 SSBP2 SSH2 STPG2 SYN3 SYT1 TAFA1 TAFA2 TBC1D5 TBL1XR1 TCF12 TCF4 TENM2 THSD7B TMEFF2 TMTC2 TNR TRPM3 TRPS1 TSPYL1 TSPYL4 TTC28 UBE2E2 UNC13C UNC5C UNC5D USP9Y UTY VWC2L YWHAG ZEB2 ZNF385B ZNF407 ZNF536 ZNF804A

Column: media-9.xlsx-Astro-braak_increase_early
Genes (246): ACACB ACSS3 ADCY2 AGBL4 AHCYL1 AKAP10 AKT3 ALDH1L1 ANKRD28 ANKUB1 ARHGAP15 ARHGAP26 ARHGEF3 ARIH2 ASB3 ASPH ATOSA ATP9A AUH BCAR3 BCKDHB BCL2L14 BCL6 BTD C2CD5 C3orf70 CA8 CAB39L CABLES1 CACNA1C CACNA2D3 CBR4 CC2D2A CCND3 CD109 CD99L2 CDC14A CDH12 CDH20 CDH23 CDK13 CEP112 CEP350 CFAP54 CHD2 CHST9 CLIP4 CLYBL CNTLN CNTN1 CNTN5 COL21A1 COLEC12 CTNNA3 DAAM1 DDX5 DGKG DLC1 DLGAP1 DNAH7 DOCK4 DPYSL2 DTNA EFCAB13 EGLN3 EMC2 ENTREP1 EPS15 ERBIN ETNPPL FAM107A FAM13C FER FKBP5 FSIP2 GALNT15 GAS7 GFAP GJA1 GLIPR1L1 GLIS3 GLRX GMPR GNPTAB GPC3 GRAMD1C GRAMD2B GRIA4 GRM7 HDDC2 HIF1A HIF3A HIPK3 HMBOX1 HMGCLL1 IFNGR2 IL7 IMMP2L IRAG1 IRS2 ITGB4 ITGB8 ITPKB KANSL1 KANSL1L KDM6A KLF7 LGI4 LIFR LMBRD1 LMNTD1 LRBA LRMDA LRRC1 LRRC7 MAK MAOB MAP4K5 MAP7 MARCHF6 MBNL1 MED12L MED13L MEGF9 MGST1 MKLN1 MRAS MTM1 MYO9A MYRIP N4BP2L2 NADK2 NCAM2 NEK7 NEO1 NFIA NKAIN2 NMT1 NPL NT5C2 NTRK3 NUMB OSBPL11 OSMR OTUD7A OTUD7B OXR1 P2RY12 P2RY14 PALLD PARD3 PCDH9 PDE5A PDK4 PDXDC1 PDZRN4 PHEX PHYHIPL PIAS1 PIK3CB PKIA PLAG1 PLCE1 PLD5 PLEKHA5 PLSCR4 PPFIA2 PPM1K PPP1R12B PPP1R9A PPP3CC PRKCQ PTCHD1 RAB11A RAPH1 RASA1 RASGRF2 RBL2 RDX REPS1 REV3L RFX3 RFX4 RGL1 RHOBTB3 RIMS1 RNF19A RYR3 SCAPER SDCCAG8 SESN1 SESTD1 SGCZ SHOC1 SIPA1L1 SLC14A1 SLC18B1 SLC24A4 SLC35D4 SLC39A11 SLC39A12 SLC60A2 SLC7A2 SLC9A9 SMAD1 SOX6 SPAG1 SRPX2 ST8SIA1 STK3 STK33 STON2 STOX1 STXBP5 SYBU SYTL4 TAB2 TBC1D5 TENT2 TLN2 TMEM232 TMTC1 TPD52L1 TPST1 TRAK1 TRDN TRPC1 TRPM3 TRPS1 TXNIP USP34 USP53 USP54 VCAN WDFY3 WDR49 WLS WWOX ZBTB16 ZC2HC1A ZC2HC1C ZC3H12C ZC3H6 ZFPM2 ZMAT1 ZNF608
